Paper: PMC9942321 (part 2 of 2)
Source: Rummagene, which extracts columns of genes from supplementary tables. Genes are given as human symbols even where the study used another organism, and not in the table's order.

Column: 12916_2023_2766_MOESM1_ESM.xlsx-S4-Unnamed_1
Genes (44): ARL11, ATG9A, ATXN1, BAG5, CASP8, CD99L2, CYBA, DNPEP, DUSP6, DVL1, EIF5B, FAM13A, GLT1D1, HIC1, HMGA1, IL11RA, KCNMB1, KLF11, MRPL32, MTRF1, MYH9, PCDH9, PNPLA6, PPP1R3D, PREX1, PTK2B, RGP1, RGS10, RNPEPL1, RSPH9, SH3BP5L, SIRAL2, SLFN11, SRGAP2, TGFBI, TLE4, TMCC3, TNIP1, TSPO, ZFP90, ZNF677, ZNF746, ZNF862, ZSCAN22

Column: 12916_2023_2766_MOESM1_ESM.xlsx-S4-Unnamed_2
Genes (31): ANXA11, APH1B, BCO2, CANT1, CCDC107, CCDC69, CD93, ENTPD1, GAB2, GDPGP1, GID8, GIMAP1, HK3, HRH2, IGF2R, JAML, KIF15, KYNU, MCOLN1, MMP14, OXSM, POLR3H, PPM1F, PTRH2, RAB24, RNF187, SAFB, SETD4, SLC37A2, SSH2, ZNF646

Column: 12916_2023_2766_MOESM1_ESM.xlsx-S4-Unnamed_3
Genes (33): ANXA11, BMP2K, CCNG2, CDA, CYSLTR2, DOCK5, FCHO2, FCHSD2, FEZ2, GAB3, GALK2, GCDH, GSK3A, H2BC12L, KIF1A, KLHL2, LRP1, NISCH, OPLAH, PARL, PHF21A, PSMD12, RCBTB2, RNF149, SAC3D1, SBF2, SFR1, SH3PXD2B, SLC12A6, SLC22A15, SLC6A6, SREBF2, TMUB2

Column: 12916_2023_2766_MOESM1_ESM.xlsx-S4-Unnamed_4
Genes (56): ABTB1, ACADVL, ADGRE2, APBB3, ARHGAP26, ARPC5, ARRB2, ASTL, BCKDK, BICC1, CASQ1, CD58, CLK3, CPEB4, CR1, CXCL16, DUSP18, ENTPD1, FBXO24, FBXO38, FCN1, G6PD, GGT1, GPR162, HK3, HSD17B13, IRAK3, ITGAM, KLF7, MCTP2, MMP25, NOL3, OLFML3, PANX2, PPP2CB, PTPN2, S100A12, SHKBP1, SLC15A2, SLC26A8, SNX24, ST3GAL4, TBC1D14, TIGD6, TMEM129, TNFRSF1A, TXNRD2, UBAP1, USP32, VMP1, VNN2, YPEL2, ZNF316, ZNF438, ZNHIT1, ZSWIM6

Column: 12916_2023_2766_MOESM1_ESM.xlsx-S4-Unnamed_6
Genes (23): ABCA1, ARPC5, BICD2, CDA, DNM2, DYSF, GAPVD1, GRAMD1A, GTPBP8, HERC4, IL6R, LRP2BP, MMP9, NUBPL, PDZD8, PFKFB4, RPS6KA1, SCML1, TDRD9, TP53I11, TRPM2, UBR5, WDFY4

Column: 12916_2023_2766_MOESM1_ESM.xlsx-S4-Unnamed_7
Genes (37): ABCA2, BBS2, COA6, CYB5D2, CYP20A1, DDI2, FAAP100, FEM1B, GGCX, GNAL, GOLGA8Q, GTF2H2, IRF2BP2, ITGAM, KLHL6, LRRC4, MRE11, NDUFS3, NIFK, P2RY14, PGD, PPM1M, RAB27A, RBL2, RGS14, S100A12, SLC16A3, SLC36A4, SNX18, TMED7, TTYH3, TXN2, UNKL, UQCR11, WSB2, ZNF34, ZNF703

Column: 12916_2023_2766_MOESM1_ESM.xlsx-S4-Unnamed_8
Genes (16): CLIP1, DDX49, DISP3, EXOC4, EXOC6, FKBP3, GK, KDM7A, PLXNC1, SLC22A4, SLC71A2, ST18, SWAP70, UBA52, VANGL2, YIF1B

Column: 12916_2023_2766_MOESM1_ESM.xlsx-S4-Unnamed_9
Genes (34): ACSL3, AGTRAP, ARHGAP29, CARS1, CD163L1, COASY, CPSF4, CREB5, CYFIP1, FLVCR2, GLUL, KIF18A, LSG1, MCM4, MKNK1, NPL, NUMB, PIK3CB, PPP6R2, PRICKLE4, PTPRJ, RBMS1, RORB, SDHAF2, SEC14L1, SIPA1L2, TESC, TPSD1, UBAC1, UBAP2L, UBE2W, WBP2, WDR37, WSB2

Column: 12916_2023_2766_MOESM1_ESM.xlsx-S4-Unnamed_11
Genes (10): B3GNT7, BUB1B, CA13, CNN3, EFCAB6, GK5, RABGAP1L, SUSD2, TCEAL1, ZNF443

Column: 12916_2023_2766_MOESM1_ESM.xlsx-S4-Unnamed_13
Genes (33): AGAP1, ANP32A, APMAP, ARMH3, ASGR2, C4A, CAMKK2, DCAF4, DCP2, DDAH2, DOCK4, EFNA1, EIF4E3, EIF4G3, FERMT3, MON1B, MROH6, NDUFA2, NOTCH3, OXSR1, PCNX1, PRKCD, PSTPIP1, PTPN12, RNF149, SBNO2, SNAPC2, TMOD3, TOP3A, VWF, WDFY4, YKT6, ZNF787

Column: 12916_2023_2766_MOESM1_ESM.xlsx-S4-Unnamed_14
Genes (7): EIF4A3, KIF1B, RIMOC1, RTL8A, SPAG1, TMEM223, TMLHE

Column: 12916_2023_2766_MOESM1_ESM.xlsx-S4-Unnamed_15
Genes (10): B3GNT7, CA11, ELMOD1, FAM50A, HPD, KLK1, MAGED4, MRTFB, NEMP1, SIMC1

Column: 12916_2023_2766_MOESM1_ESM.xlsx-S4-Unnamed_16
Genes (14): AKAP4, CA8, CAPNS2, CMTM7, CPAP, GPATCH2, MSRA, NUDT22, PEX10, RALGAPA1, RPAP3, SCRN1, TBC1D8B, ZNF704

Column: 12916_2023_2766_MOESM1_ESM.xlsx-S4-Unnamed_17
Genes (21): ACOT8, AMPH, CACNA1A, CARD9, CDON, CDYL, DSE, PGS1, RAB5C, RNF121, SH3BGRL3, SMCO4, ST13, STAB1, TAOK3, TRAPPC4, TRMT9B, WIPI2, ZMYND15, ZNF630, ZNF93

Column: 12916_2023_2766_MOESM1_ESM.xlsx-S4-Unnamed_19
Genes (12): ARSB, BACE1, C11orf24, CAPN14, CGNL1, CYB561D2, DMC1, HIRIP3, ISCU, MEIS2, TSEN15, UBQLN4

Column: 12916_2023_2766_MOESM1_ESM.xlsx-S4-Unnamed_20
Genes (22): ABI1, ACAA1, COPZ2, DNMT3A, HAGH, IGL, KNL1, MEF2C, MPHOSPH8, PATL1, PDIA2, PLEKHG7, RBIS, RTN1, SECISBP2L, SMC1A, ST6GALNAC3, SULF1, TADA2A, TBX20, TEX38, TPH2

Column: 12916_2023_2766_MOESM1_ESM.xlsx-S4-Unnamed_21
Genes (16): BCLAF1, CMIP, FLRT2, GIMAP7, GOLGB1, HIGD2A, INTS10, LSM3, NPIPA5, RPS28, SHCBP1, THSD7A, TMEM8B, VAMP7, ZC3H11D, ZNF229

Column: 12916_2023_2766_MOESM1_ESM.xlsx-S4-Unnamed_22
Genes (20): ABCA6, ADAP2, ATP5F1E, C1orf162, CREB3L2, DIAPH2, DLGAP2, ERAL1, FKBPL, JAK3, KCTD9, KIF18B, LIMK2, LRRC42, MMP13, MYL6, NMNAT2, SHISA4, TFR2, ZNF616

Column: 12916_2023_2766_MOESM1_ESM.xlsx-S4-Unnamed_23
Genes (22): ANXA8, ATP5MC1, AURKC, CCL28, CTSK, DISP3, DYNLRB1, ELOA, EPS8L1, GOLGA8F, GRIN2A, KIRREL2, LSM2, MAP2K5, MYO1A, PHEX, PRRT1, SH3GL3, SMS, SNED1, SPAG7, UGT8

Column: 12916_2023_2766_MOESM1_ESM.xlsx-S4-Unnamed_24
Genes (12): ABCC3, AMPD3, C3orf62, CHERP, CYB5R3, DAGLB, ERICH1, LARP4, MED24, MGLL, MYO10, MYOM1

Column: 12916_2023_2766_MOESM1_ESM.xlsx-S4-Unnamed_25
Genes (11): CACNA2D4, DNPH1, FSAF1, KIAA0825, MAP7, MTBP, SURF1, TOMM20, TSPAN14, WBP11, ZBTB5

Column: 12916_2023_2766_MOESM1_ESM.xlsx-S4-Unnamed_26
Genes (5): CTNNA1, GOLGA8O, SRD5A3, TRAF3, TRPV4

Column: 12916_2023_2766_MOESM1_ESM.xlsx-S4-Unnamed_27
Genes (6): AGL, FBXO42, KCNH4, PKP4, RABL6, RBBP9

Column: 12916_2023_2766_MOESM1_ESM.xlsx-S4-Unnamed_28
Genes (10): ARHGAP22, COA6, CRTC3, FOXN4, KCNB1, MRPL3, RACGAP1, RPS28, YBX1, ZMYND19

Column: 12916_2023_2766_MOESM1_ESM.xlsx-S4-Unnamed_29
Genes (17): ACSF3, ANKRD18A, CDK4, COMT, FANCE, FLOT1, GRB10, IGFLR1, PHLDB3, PLEKHA5, PLPP1, PPARG, PSMA6, SESN2, SLC12A2, TPRA1, ZNF189

Column: 12916_2023_2766_MOESM1_ESM.xlsx-S4-Unnamed_32
Genes (5): CTTNBP2NL, LRPPRC, RHOC, SLC6A17, TRIO

Column: 12916_2023_2766_MOESM1_ESM.xlsx-S4-Unnamed_35
Genes (9): AEN, ASAH2, E2F8, NMNAT3, RPL31, SLC28A1, SLC6A3, SMTNL1, TMPO

Column: 12916_2023_2766_MOESM1_ESM.xlsx-S4-Unnamed_37
Genes (5): BRIX1, CTPS1, FAM227B, OST4, SLC25A25

Column: 12916_2023_2766_MOESM1_ESM.xlsx-S4-Unnamed_39
Genes (5): CEP78, CLIC5, FLT3, PSMG3, TARBP2

Column: 12916_2023_2766_MOESM1_ESM.xlsx-S4-Unnamed_41
Genes (5): MBD3, MCTP1, MMP17, NSL1, PPP6R3

Column: 12916_2023_2766_MOESM1_ESM.xlsx-S4-Unnamed_42
Genes (11): FEZ1, IFT57, LDHD, MKNK1, NFIB, NQO2, PFKFB3, PHTF1, PLIN4, S100A8, SLC22A4

Column: 12916_2023_2766_MOESM1_ESM.xlsx-S4-Unnamed_48
Genes (8): EPS8, PABIR3, PHF14, ST3GAL4, STAT5B, SYNM, TECPR2, ZNF254

Column: 12916_2023_2766_MOESM1_ESM.xlsx-S4-Unnamed_49
Genes (32): ABHD17B, BASP1, BATF3, CD24, CES4A, EPB41L3, F5, FNIP2, GCLM, GRM4, ITGB2, LTB, LTF, MCEMP1, MCMBP, METTL9, MGAM, MGAM2, MINPP1, MTMR4, NFKB1, NR3C2, PDCD5, PMAIP1, PTPRJ, RUNX1, S100A9, SDR39U1, SEMA4A, SNRPD1, ZNF256, ZNF532

Column: 12916_2023_2766_MOESM1_ESM.xlsx-S4-Unnamed_50
Genes (20): AP3B2, CDHR3, CEP85, EML1, KREMEN1, LIMK2, MS4A7, MT-ND1, NAPSA, PDK1, PLXNB2, PLXNC1, PPP4R2, RGL4, RPS19, TAF1A, TLR5, TMEM213, UBE3D, UGCG

Column: 12916_2023_2766_MOESM1_ESM.xlsx-S4-Unnamed_51
Genes (9): ALG3, BARX2, BRDT, CACNA1E, MLST8, MSANTD2, NRXN2, PNRC1, PYGL

Column: 12916_2023_2766_MOESM1_ESM.xlsx-S4-Unnamed_52
Genes (5): ADAMTS14, RAB11FIP3, RTP4, SLC13A4, STYX

Column: 12916_2023_2766_MOESM1_ESM.xlsx-S4-Unnamed_53
Genes (6): ARHGEF16, ATXN1, DHCR24, FLYWCH2, SLC15A1, WDR49

Column: 12916_2023_2766_MOESM1_ESM.xlsx-S4-Unnamed_54
Genes (9): ACSL1, CAB39, COL17A1, CR1, FBXL5, KDM3B, RBM38, RPL22, WDFY3

Column: 12916_2023_2766_MOESM1_ESM.xlsx-S4-Unnamed_55
Genes (28): ALOX5, ARHGEF37, ATG14, FBXW2, FCGR3A, FHIP1B, FILIP1L, FLOT2, HCFC1R1, HIBADH, IL4R, MAPK14, NAT16, NLRC4, NTPCR, NUP205, PDSS2, POLE3, PPP1R3B, RSAD1, RUVBL2, SATL1, SEZ6L, SLC7A1, SYNE1, UBIAD1, UBXN2A, ZNF423

Column: 12916_2023_2766_MOESM1_ESM.xlsx-S5-Supplementary_Table_5_Differentially_expressed_genes_DEGs_distributed_per_SOM_profile_based_on_Euclidean_distance
Genes (50): ABCA2, ABCA6, ACAA1, AGL, ANXA8, ARHGAP22, ATP5MC1, AURKC, CACNA2D4, CREB3L2, CRTC3, DNPH1, DYSF, EIF4E3, EPS8, EPS8L1, FBXL5, FILIP1L, FSAF1, GOLGA8O, GRIN2A, HK3, ITGAM, KCNB1, KCTD9, KIAA0825, KLHL6, KREMEN1, LBR, MKNK1, MMP13, MTBP, MTMR4, MYO1A, NIFK, PABIR3, PHEX, PPP4R2, RABL6, RAD54L2, RBM38, S100A12, SLC71A2, STAT5B, SURF1, TRAF3, TSPAN14, UBA52, WSB2, ZBTB5

Column: 12916_2023_2766_MOESM1_ESM.xlsx-S5-Unnamed_1
Genes (55): ABHD17B, ACSL1, ALOX5, ANKRD63, AP3B2, CACNA1E, CCL28, CMIP, CR1, CTSK, DIAPH2, EIF4A3, F5, FAM50A, FCGR3A, FLRT2, GOLGB1, HAGH, HPD, IL4R, INTS10, KIF18B, LIMK2, LTB, MAPK14, MCEMP1, MCMBP, METTL9, MGAM, MGAM2, MSRA, NPIPA5, NQO2, NUDT22, PDCD5, PDK1, PEX10, PFKFB3, PHTF1, PLIN4, PLXNC1, PTPRJ, PYGL, RGL4, S100A8, S100A9, SEMA4A, SLC22A4, SYNE1, THSD7A, TLR5, UBQLN2, UGCG, WDFY3, ZNF229

Column: 12916_2023_2766_MOESM1_ESM.xlsx-S5-Unnamed_2
Genes (33): ABI1, BASP1, BATF3, CACNA1A, CD24, CDYL, CEP85, CES4A, COPZ2, DOCK4, EIF4G3, EPB41L3, ERAL1, GCLM, IGL, ITGB2, LIMK2, LTF, MEF2C, MLST8, MYOM1, NFKB1, PATL1, PDIA2, PMAIP1, RNF121, SDR39U1, SECISBP2L, SMCO4, ST6GALNAC3, SULF1, TRAPPC4, WIPI2

Column: 12916_2023_2766_MOESM1_ESM.xlsx-S5-Unnamed_3
Genes (55): ABCC3, ACSF3, AKAP4, AMPD3, ASAH2, C1orf162, C3orf62, CDK4, CHERP, DAGLB, DLGAP2, E2F8, EML1, ERICH1, FEZ1, FNIP2, GRB10, GRM4, HIGD2A, IFT57, IGFLR1, ISCU, JAK3, KNL1, LDHD, MINPP1, MPHOSPH8, MS4A7, MYL6, NAPSA, NFIB, NMNAT3, NR3C2, PLEKHA5, PLXNB2, PSMA6, RPL31, RPS19, RPS28, RUNX1, SESN2, SLC28A1, SLC6A3, SMC1A, SMTNL1, SNRPD1, TAF1A, TEX38, TMEM213, TPRA1, UBE3D, VAMP7, ZNF189, ZNF256, ZNF532

Column: 12916_2023_2766_MOESM1_ESM.xlsx-S5-Unnamed_4
Genes (38): ABCA1, ARPC5, BMAL1, CYBA, ELOA, ENTPD1, GLT1D1, GOLGA8F, GRPEL1, HAUS4, JAML, KDM7A, KIRREL2, LRRC42, MYBPC3, NPDC1, PGD, PRKCD, PRRT1, PSTPIP1, RAB24, RAB27A, RNF149, SDCCAG8, SLC16A3, SMS, SPAG7, SRPK1, TFDP2, TGFBR1, TNIP1, TP53I11, UBR5, UGT8, WNK1, ZMYM6, ZNF862, ZSWIM7

Column: 12916_2023_2766_MOESM1_ESM.xlsx-S5-Unnamed_5
Genes (46): ATG14, BECN1, CAB39, CAMKK2, CCDC107, CDON, CLIP1, CPSF4, DCP2, EXOC4, EXOC6, FKBP3, FLOT2, GGCX, GK, GK5, GOLGA8Q, GTF2H2, HERC4, KIAA1217, MCTP1, NMNAT2, NUP205, OXSR1, P2RY14, PHF14, PLXNC1, PPP1R3B, SBF2, SDHAF2, SLC22A4, SLC36A4, SNX18, ST18, ST3GAL4, SWAP70, TDRD9, TECPR2, TMEM8B, TMOD3, UNKL, WASF1, ZC3H11D, ZNF254, ZNF616, ZNF93

Column: 12916_2023_2766_MOESM1_ESM.xlsx-S5-Unnamed_6
Genes (51): ACSL3, ANP32A, ARHGEF37, ARMH3, ATXN1, C4A, CA8, CAPNS2, CHADL, CPAP, ENTPD1, FBXO24, FBXW2, FHIP1B, GLUL, GPATCH2, HCFC1R1, HIBADH, KCNK12, KDM3B, NAT16, NDUFA2, NLRC4, NOL3, NTPCR, PDSS2, PIK3CB, POLE3, PPP6R2, PTPN12, RBMS1, RSAD1, RTN1, RUVBL2, SATL1, SEC14L1, SEZ6L, SIPA1L2, SLC7A1, SYNM, TBC1D8B, TBX20, TOP3A, UBAP1, UBE2W, UBIAD1, UBXN2A, USP32, VWF, WBP2, ZNF423

Column: 12916_2023_2766_MOESM1_ESM.xlsx-S5-Unnamed_7
Genes (48): ACOT8, ADAMTS14, ADAP2, ALG3, ALG5, ARHGAP31, ARHGEF16, ATP5F1E, BARX2, BRDT, CARD9, CARS1, CDHR3, CMTM7, COL17A1, DDAH2, DHCR24, DSE, FLYWCH2, HEG1, MROH6, MSANTD2, MT-ND1, MYO10, NALF1, NOTCH3, NRXN2, NUDT9, PLEKHG7, PNRC1, PTPRJ, RAB11FIP3, RPAP3, RPL22, RTP4, SBNO2, SHISA4, SLC13A4, SLC15A1, SNAPC2, STYX, TAOK3, TFR2, TRMT9B, WDR49, YKT6, ZMYND15, ZNF630

Column: 12916_2023_2766_MOESM1_ESM.xlsx-S5-Unnamed_8
Genes (51): APH1B, ARL11, CANT1, CAPN14, CASP8, CCDC88B, CDA, CGNL1, CYB561D2, DHX16, DMC1, DNPEP, DYNLRB1, ELMOD1, FHIP2A, FUBP3, GAB2, GID8, GPSM3, GUCD1, HIRIP3, HRH2, IGF2R, KLK1, KYNU, LSM2, MEIS2, MMP14, OGFR, PDXK, PNPLA6, PPP1R3D, PTK2B, PTRH2, RBL2, RGP1, RGS14, SAFB, SH3GL3, SIMC1, SLA, SMC4, SSH2, STX10, TLE4, TSEN15, TSPO, TSR3, UBQLN4, XPNPEP1, ZNF646

Column: 12916_2023_2766_MOESM1_ESM.xlsx-S5-Unnamed_9
Genes (50): ABTB1, ANXA11, APBB3, APMAP, ARHGAP26, B3GNT7, BCKDK, BICD2, CA11, CCNG2, CD58, CDA, CLK3, DCAF4, DNM2, DOCK5, DUSP18, EFNA1, FBXO38, FCHO2, FEZ2, GALK2, GAPVD1, GRAMD1A, GTPBP8, IL6R, KLHL2, MAGED4, MCTP2, MMP25, MMP9, MYH9, PANX2, PCNX1, PDZD8, PFKFB4, PLEKHA2, PROX2, PSMD12, RCBTB2, RNF149, RPS6KA1, SCML1, TBC1D14, TCEAL1, TIGD6, TRPM2, VAV1, WDFY4, ZNF438

Column: 12916_2023_2766_MOESM1_ESM.xlsx-S5-Unnamed_10
Genes (42): AGAP1, AGTRAP, ARPC5, ARSB, ASTL, BACE1, BICC1, C11orf24, CCDC33, CPEB4, CR1, CTNNA1, CXCL16, DISP3, DNMT3A, FBXO42, GGT1, IDO2, IRAK3, ITGAM, KCNH4, MMP17, NSL1, PKP4, PTPN2, RBBP9, RBIS, RIOK2, S100A12, SRD5A3, TADA2A, TMEM129, TNFRSF1A, TPH2, TRPV4, VANGL2, VMP1, VNN2, YPEL2, ZNF316, ZNF524, ZSWIM6

Column: 12916_2023_2766_MOESM1_ESM.xlsx-S5-Unnamed_11
Genes (62): AEN, ALK, AMPH, BAIAP2L2, BRIX1, C1QB, CD4, CEP78, CIROZ, CLIC5, CLVS1, CREB5, CTPS1, CTTNBP2NL, CYFIP1, ERCC1, EXOSC6, FAM227B, FERMT3, FLT3, FLVCR2, FOXN4, GOLT1B, HK3, HSD17B13, LRPPRC, MBD3, MKNK1, MON1B, NPL, NUMB, OST4, POU5F2, PPP2CB, PPP6R3, PRICKLE4, PSMG3, RHOC, RPL18A, RPS11, RPS5, RUNX3, SH3BGRL3, SLC15A2, SLC25A25, SLC6A17, ST6GAL1, STAB1, TAF4B, TARBP2, TMPO, TPPP3, TRIM44, TRIO, TXNRD2, UBAC1, UHRF2, WDR37, WSB2, ZKSCAN8, ZNF787, ZNHIT1

Column: 12916_2023_2766_MOESM1_ESM.xlsx-S5-Unnamed_12
Genes (72): ARHGAP30, ATG7, ATXN1, BBS2, BPGM, BRCA2, CA13, CD93, CD99L2, CNN3, COA6, CTSO, CYB5D2, DDI2, DNM1L, DOCK7, EFCAB6, EXOC6, FAAP100, FAM13A, FBXO25, GET3, GNAL, GPA33, HMGA1, IFT122, INPP1, IPO5, IRF2BP2, JAML, JARID2, KIF1B, LMAN2, LRRC4, NDUFS3, NIN, NOA1, NUP155, NUP214, PCNA, PEX16, PIGU, PPM1M, PPP1R16B, PREX1, RAB39B, RASSF7, RNPEPL1, RUFY3, SCYL3, SFR1, SIGMAR1, SLC46A2, SNAPC5, SNX29, SSR4, SUSD2, TMCC3, TMED7, TMLHE, TTYH3, ULK2, UQCR11, URI1, UXT, ZNF34, ZNF418, ZNF443, ZNF486, ZNF613, ZNF677, ZNF746

Column: 12916_2023_2766_MOESM1_ESM.xlsx-S5-Unnamed_13
Genes (53): BAG5, CARF, CCDC69, CYP20A1, DUSP6, DVL1, EIF5B, FCHSD2, FEM1B, GAB3, GCDH, GPATCH11, GSK3A, H2BC12L, HIC1, HTRA2, IL11RA, KCNMB1, KIF1A, LARP7, LRP2BP, MRE11, MRPL32, MTRF1, NAV3, NUBPL, OPLAH, PARL, PCDH9, PHF21A, PPM1F, RGS10, RPL36, SAC3D1, SH3BP5L, SH3PXD2B, SHKBP1, SIRAL2, SLC12A6, SLC22A15, SLC26A8, SLC6A6, SLFN11, SNX24, SRGAP2, TBC1D14, TGFBI, TMUB2, TXN2, ZFP90, ZNF213, ZNF703, ZSCAN22

Column: 12916_2023_2766_MOESM1_ESM.xlsx-S5-Unnamed_14
Genes (48): ACADVL, ADGRE2, ALKBH1, ARHGAP29, ARRB2, B3GNT7, BCO2, BMP2K, BUB1B, C6orf89, CCT4, CYSLTR2, DDX49, ERCC3, G6PD, GDPGP1, GIMAP1, GPR162, GRPR, KIF15, KIF18A, KLF11, KLF7, LRP1, LSG1, MCM4, MCOLN1, MEX3D, MPEG1, NEMP1, NISCH, OLFML3, OXSM, POLR3H, RABGAP1L, RORB, RSPH9, RTL8A, SCIN, SETD4, SLC37A2, SPAG1, SREBF2, TNS4, TPSD1, UBAP2L, VMP1, ZNF704

Column: 12916_2023_2766_MOESM1_ESM.xlsx-S5-Unnamed_15
Genes (53): ADCY8, ANKRD18A, ASGR2, ATG9A, BCL2L2, BCLAF1, CASQ1, CD163L1, COA6, COASY, COMT, CYB5R3, DISP3, FAM217B, FANCE, FCN1, FKBPL, FLOT1, GIMAP7, LARP4, LSM3, MAP2K5, MAP7, MED24, MGLL, MRPL3, MRTFB, NOTCH4, PGS1, PHLDB3, PLPP1, PPARG, RAB5C, RACGAP1, RALGAPA1, RIMOC1, RNF187, RPS28, SCRN1, SHCBP1, SLC12A2, SNED1, ST13, ST3GAL4, TBC1D13, TESC, TMEM223, TOMM20, WBP11, WDFY4, YBX1, YIF1B, ZMYND19

Column: 12916_2023_2766_MOESM1_ESM.xlsx-S9-Supplementary_Table_9_DEGs_distributed_per_SOM_profile_in_all_IS_etiologies_based_on_Euclidean_distance
Genes (186): ABTB3, ACSL3, ACVRL1, ADAP2, ADGRE5, AIMP2, AMDHD2, ANTXR1, AP1B1, AP2S1, ARHGAP18, ARMH3, ARPP21, ASAH2, ASAP2, ASGR2, ASL, ATP1A2, ATP5F1E, BBS7, BCL2L15, BUB1B, C14orf93, CALM3, CARS1, CBX4, CCDC187, CCDC88C, CD101, CGNL1, CKMT1B, CLCN7, CLTA, CNTN2, COA3, COMMD9, CREB5, CTNS, CTSB, CYB5R3, DCTPP1, DCXR, DDAH2, DERA, DISP3, DSE, DYNC2LI1, EGFR, EIF2S1, ELMOD1, EME2, ERICH3, FAXDC2, FBXL2, FCGR2B, FCGR2C, FGD4, FGF23, FKBP11, FLRT2, FLT3, FLVCR2, FNDC3A, FTCD, GATA1, GNL3, GPN2, GPRASP1, GUK1, HAUS2, HCLS1, HECTD3, HLA-G, HPD, IGSF23, INTS11, ITFG2, JMJD8, KCNK6, KCNMB4, KIAA1210, KIF18A, LRTOMT, LSM2, MAP2K5, MAPK9, MOB1B, MORN1, MPIG6B, MROH6, MUC17, MUSK, MYCT1, MYO10, N4BP2L1, NDUFA2, NDUFC2, NELFA, NETO2, NFATC1, NFATC3, NOL3, NOP16, NOTCH3, NOTCH4, OLFML3, OTX1, OXSM, P2RX1, PCNA, PDSS1, PLEKHA4, PLEKHB1, PLET1, POLD3, PPM1L, PPP2CB, PPP2R5B, PRDM6, PRICKLE4, PRRT1, PSMB3, PTPN20, QDPR, QNG1, RAMACL, RASGRF1, RGPD4, RGS10, RNF168, RORB, RRP9, S100A13, SAC3D1, SERINC2, SFR1, SHOX, SIPA1L2, SLC10A7, SLC12A5, SLC35E1, SLC37A2, SLC7A10, SNED1, SRGAP2, ST6GAL1, STAB1, TACC1, TAOK3, TARBP2, TBPL1, TCF25, TEC, TEDC1, TFR2, TMEM160, TMEM86B, TMEM98, TMTC4, TPSD1, TRAPPC6A, TRIM54, TRMT9B, TRPV4, TXNRD2, UBE2W, UBR1, UGT8, UQCRHL, VEPH1, VPS13C, WASL, WBP11, WNT5A, XIRP2, XKR6, YJU2B, YKT6, YWHAH, ZC3H11D, ZNF189, ZNF438, ZNF471, ZNF662, ZNF71, ZNF93

Column: 12916_2023_2766_MOESM1_ESM.xlsx-S9-Unnamed_1
Genes (183): ABLIM3, ADA, ADCY4, AK4, AKR1A1, ALK, AMPH, ANKRD17, AP1B1, AQP4, ARPP21, ASAP2, ASB15, ASPDH, ASTN1, AURKC, AXDND1, B3GAT2, BAG5, BANF1, BBS7, BEX1, CABIN1, CACNG3, CAPS2, CBX4, CCDC18, CD81, CDK14, CEP15, CEP78, CERS6, CGNL1, CHGB, CIDEB, CIZ1, COG8, CRLS1, CRYGN, CTNS, CTPS1, CYB561D2, CYP19A1, DAB2, DAGLA, DCAKD, DCK, DDX11, DHRS12, DIXDC1, DNAJB4, DTX4, DYNLRB1, EMSY, ERCC1, FBXO25, FBXO42, FICD, FKBP5, FZD5, GNL1, GOLGA8F, GPER1, GPR157, GPR176, GPT2, GRIN3B, GYS2, H2AC16, HIKESHI, HOXB8, HYAL3, IGLON5, IK, INSYN2A, IZUMO1R, KCNJ6, KIAA1217, KIF18A, LARP4, LARP7, LHFPL1, LMAN2L, LMX1A, LRRC15, MAGEA11, MID1IP1, MOBP, MPDU1, MROH7, MSTO1, MUC17, MUL1, NCALD, NEK11, NELFE, NEMP1, NEU4, NMB, NOTCH4, NTAQ1, NUP42, P2RY10, P2RY8, PAF1, PAPPA, PCK2, PCNA, PEX16, PGBD4, PLBD2, PMS2, POTEG, PPIL1, PPP1CC, PRIM2, PRMT1, PRODH, PRTFDC1, PSMD8, PTPN13, PUM3, PXT1, QDPR, RALGAPA1, RASGRF1, RBIS, RELL1, RESP18, RFFL, RGPD2, RGPD5, RHBDD1, RHOC, RNF126, RORB, RPL36, RRP8, RTN2, RUNX3, SECISBP2L, SERBP1, SETD4, SIX3, SLC12A5, SLFN11, SLIT2, SMAD9, SMG8, SMIM47, SMPDL3A, SNAPC2, SNAPC5, SORBS3, SREBF2, SSR4, STYX, TBATA, TENT4A, THOC2, THSD7A, TINAGL1, TMEM160, TOMM40, TPH1, TRAPPC6A, TRIM36, TRIM44, TRMT44, TXLNB, TYSND1, USP21, USP24, WBP11, XIRP1, XKR8, YPEL4, ZBTB20, ZBTB5, ZNF226, ZNF236, ZNF264, ZNF616

Column: 12916_2023_2766_MOESM1_ESM.xlsx-S9-Unnamed_2
Genes (141): ACSL3, AGAP1, AIMP2, ALG3, ANKRD54, ARL2BP, ASAP2, ATG9A, BCO2, BUB1B, C1orf35, C6orf89, CA13, CAPS2, CD300C, CEP164, CEP63, CHCT1, CHD6, CKLF, CLCN6, CLCN7, COX19, CPXM1, CRLS1, CTSA, CYP19A1, CYSLTR2, DAP, DCAKD, DDX11, DDX24, DDX49, DENND5B, DNAJC8, DSE, DTX4, DVL1, DYNLL1, EDF1, EIF4ENIF1, ERCC1, EXO1, FAXDC2, FBXO25, FGF23, FLVCR2, FRA10AC1, FTCD, GCDH, GLUD1, GRIN2A, GTF2H1, H2AC16, HIRIP3, HLTF, HSP90AB1, IFI27L2, IL17REL, IMP4, KIRREL2, LARP4, LARP6, LARP7, LRP2BP, LRRC42, LSM2, LSM3, MCM5, MFSD2A, MICU3, MIMS2, MRPL32, MYO10, NKAP, NPL, NSF, NUP210, NWD1, OST4, PCK2, PCNA, PCSK6, PDSS2, PGBD4, PLA2G2F, PLBD2, PLXND1, PMS2, POLN, PRICKLE4, PRIM2, PSMD8, PTPRQ, RABEP1, RBIS, RGPD4, RTN4, RUFY3, SDHA, SEMA3C, SETD4, SFR1, SH3GL3, SLC37A2, SLC41A3, SMOC2, SNAPC2, SNAPC5, SNX8, SPPL3, SSR4, STRBP, SVBP, TARBP2, TAS2R31, TBC1D9B, TEDC1, TGFBI, TH, TIGD3, TLR10, TMEM160, TMOD3, TRIM44, TRIM7, TRMT44, TSEN15, UBAC1, USP21, VKORC1L1, VPS13C, XPO7, ZC3H11D, ZDHHC16, ZNF213, ZNF226, ZNF703, ZNF71, ZNF827, ZNF93

Column: 12916_2023_2766_MOESM1_ESM.xlsx-S9-Unnamed_3
Genes (89): ALOX5, ARHGAP18, ASGR1, ATG9A, ATP23, B3GNT7, BPGM, C4BPA, CARF, CCPG1, CD300C, CDK14, CEP85, CHERP, CIROZ, CLEC10A, CLEC2L, COL9A2, CYB5R3, CYSLTR2, DCK, DLG2, DNAJA4, DSC1, FAM76B, GIMAP7, GINM1, GPN1, GPR176, HHATL, HMGA1, HYAL3, IRX3, KCNJ6, LILRB3, LRRC3, LSM2, MAP2K5, MAP2K6, MGAM, MKNK1, MPST, NEMP1, NFATC3, NLRC4, NOP16, OLFM1, PGS1, PIH1D1, PIK3CB, PLBD2, PLIN4, POLR3H, POTEG, PPM1M, PRDM6, PSAT1, QDPR, RAB9B, RALGAPA1, RGPD2, RGS6, RHOC, RNF168, RUNX3, S100A12, S100A8, SAP30, SCRN1, SEMA4A, SGO2, SIAE, SLC39A9, SMARCD3, SMIM47, TBCA, TCF25, TGFBR1, TLR5, TMEM223, TMEM86B, UQCC2, UQCRC2, UXT, VNN2, ZBTB5, ZKSCAN8, ZNF420, ZNF616

Column: 12916_2023_2766_MOESM1_ESM.xlsx-S9-Unnamed_4
Genes (76): AGAP1, ALMS1, AP1B1, ARHGAP31, B3GNT7, BACE1, BCL2L15, BUB1B, C11orf24, C6orf89, CARF, CCPG1, CD101, CDC42EP3, CEP78, CIZ1, DDR2, DDX49, ERCC3, ERVFRD-1, FAM161B, FBXL5, GIMAP7, GNL2, HSPA2, IGIP, ITGAM, KIF18A, MADD, MAP2K5, MCMBP, MDFIC, MPDU1, MSTO1, MYD88, MYH3, NEK11, NOTCH4, PDIA2, PLXNC1, POLD3, POLR3H, PTPN13, PYGL, RALGAPA1, RBMS3, RCC1, RORB, RPL18A, RPL23, RPL32, RUFY3, RUNX3, S100A8, S100A9, SCRN1, SEC31A, SLC37A2, SMARCD3, SMPDL3A, SPN, SREBF2, TAF1C, THOC2, TLR10, TLR5, TMPO, TPGS1, TXN2, UBR1, ZBTB33, ZCCHC7, ZKSCAN8, ZNF213, ZNF418, ZNF620

Column: 12916_2023_2766_MOESM1_ESM.xlsx-S11-Unnamed_7
Genes (27): ANKRD36B, ARL5C, CHURC1, CLDN11, CNOT8, DCPH1, DHODH, ECHDC1, ECSIT, EMC6, GAA, GLB1L, H4C5, KRTCAP3, KYNU, MCTS1, PABPN1, RGL3, RNF26, RYK, SGSH, SLX1B, STIL, SWSAP1, TMEM39B, TTC38, ZNF800

Column: 12916_2023_2766_MOESM1_ESM.xlsx-S12-Unnamed_2
Genes (185): ABT1, ACTN4, ADAM9, AIF1, AP5M1, API5, ARF6, ARHGAP1, ARPC1B, ARPC3, BCKDK, BCLAF1, BICD2, BTK, CAP1, CAPN2, CAPRIN1, CAPZA1, CAPZA2, CAVIN2, CCT3, CD164, CDC50A, CEMIP2, CEP350, CEP57, CLK4, CMPK2, CREBL2, CREBZF, CSDE1, DAZAP2, DDB1, DDX17, DDX3Y, DICER1, DIMT1, DMXL1, DOCK11, DPYD, DPYSL2, EIF1AY, EIF2AK2, EIF3F, EIF3H, EIF3L, EIF3M, EIF4G1, EIF4G2, EMILIN2, EPS15, EPSTI1, EXOC7, EXOC8, FBXL14, FBXW5, GBA1, GNAI2, GNAI3, GNB2, GNS, HCLS1, HERC5, HK1, HMOX1, HNRNPA1, HNRNPK, HSPD1, HSPH1, HYCC2, IFI44, IFI44L, IFI6, IFIT1, IFIT3, ITGA5, ITGB3, JAK1, KDELR2, KDM5D, KIDINS220, KTN1, LAMP2, LRPPRC, LTBP1, MAPK1, MEF2C, MIER1, MOB1A, MPHOSPH10, MPIG6B, MR1, MSL1, MX1, MYH9, MYSM1, NBR1, NIPBL, NOP56, OAS2, OAS3, PABPC1, PGD, PGGT1B, PHIP, PIK3AP1, PLOD3, PLXDC2, PNISR, PPIA, PPP4C, PPP4R3B, PRKAR2B, PYCARD, RAB10, RAB11FIP1, RAB27A, RAN, RIGI, RIOX2, RMI1, RO60, RPL15, RPL22, RPL23, RPL24, RPL26, RPL35A, RPL37A, RPL7, RPL7A, RPS13, RPS14, RPS19, RPS2, RPS4Y1, RPS7, RSAD2, RSL1D1, SASH3, SCAF11, SCAMP2, SEL1L, SELPLG, SERBP1, SERPINA1, SETX, SF3B1, SH3BGRL2, SIGLEC1, SIPA1, SLC35F6, SLC5A6, SMARCAD1, SNX17, SON, SP3, SPARC, SRP72, SRRD, SSBP1, SSRP1, STRN, SYNGR2, TCF12, TIA1, TLN1, TM9SF3, TMBIM6, TMF1, TNKS2, TOR1AIP1, TREML1, TRIP12, TUBB1, UBC, UFL1, USP7, UTY, VAMP3, VPS39, XRCC5, ZFY, ZKSCAN8, ZRANB2

Column: 12916_2023_2766_MOESM1_ESM.xlsx-S12-Unnamed_12
Genes (209): ABHD3, ABL1, ACBD6, ADIPOR1, ANK1, ANKRD24, AOC2, AQP12B, ARAP1, ARID4B, ARSI, ATAD2B, BCAN, BCAS3, BCL2L1, BCR, BRAT1, BSND, BZW1, C11orf21, C15orf40, C16orf78, C19orf25, C2orf68, C6orf62, CARS2, CBX7, CC2D1B, CCM2, CDC50A, CDK17, CDKN2C, CEP250, CEP72, CHFR, CHPF2, CLASRP, CMPK2, COL14A1, COL25A1, COPS5, CSRP1, CTDP1, CTDSPL2, CYB561D1, DCAF12, DDX60, DDX60L, DERL2, DGKH, DMTN, DNAJA3, DNHD1, DOK1, DR1, DTD2, ENDOU, EPSTI1, ERCC3, EWSR1, FAAP100, FCHSD1, FCRL6, FMR1, GPALPP1, GPANK1, GPR132, HARS1, HEMK1, HERC5, HERC6, HMCN1, IER2, IFI44, IFI44L, IFI6, IFIT1, IFIT2, IFIT3, IFIT5, IFT80, IGSF9, ING2, INTS6, IRF7, ISG15, JAKMIP1, JMJD4, KAT2A, KCNC2, KIAA0513, KIAA1549, KLC1, KLHDC4, KLRG1, LETMD1, LY6E, LYRM2, MAP2K1, MAP6, MAPKAPK5, MAU2, MED28, MFNG, MGAT1, MKRN1, MORF4L1, MRNIP, MTHFSD, MUC2, MX1, MYBL1, NADSYN1, NGRN, OAS1, OAS2, OAS3, P4HTM, PABIR3, PAK5, PALM, PARVG, PCNX4, PCSK9, PDCD6, PDLIM2, PDPK1, PDZRN3, PGA5, PHF11, PIEZO1, PIGG, PLEKHB2, PPM1K, PPP2R1A, PPP4R3A, PROB1, PRR36, PWWP2A, RAPGEF1, RASGRP2, RBM28, RIGI, RNF10, RNF220, RORA, RPTOR, RREB1, RSAD2, SAMD8, SCPEP1, SDHC, SEC22B, SEPTIN7, SIRT5, SLC35A5, SLC37A1, SLC6A8, SLCO2A1, SMAD2, SMIM12, SNCA, SNX6, SPCS3, SSC5D, SSR1, STAMBP, STRADB, STX16, SUCLG1, SUN1, SUPT20H, SYTL2, TANGO6, TLL2, TMBIM4, TMEM123, TMEM250, TMOD2, TNFRSF18, TNKS2, TRIM22, TRIM38, TRMT2A, TRPC4AP, TSLIG2, TSPAN14, UNC13D, USP37, USP48, VASP, VPS26B, VPS33A, XAF1, ZC3H3, ZCCHC2, ZCCHC8, ZDHHC17, ZFTRAF1, ZNF160, ZNF26, ZNF331, ZNF335, ZNF493, ZNF571, ZNF789, ZNF865, ZNRF2, ZSCAN25

Column: 12916_2023_2766_MOESM1_ESM.xlsx-S14-Unnamed_1
Genes (57): ADIPOR1, ARPC1B, ARSI, BCKDK, BCL2L1, BSND, CARS2, CEP250, CEP57, COL14A1, COL25A1, COPS5, DCAF12, DDX17, DERL2, DICER1, DMTN, DNAJA3, ENDOU, FBXW5, GNAI3, HCLS1, HEMK1, KCNC2, KTN1, LYRM2, MAP6, MAPKAPK5, MIER1, MKRN1, MSL1, MTHFSD, NADSYN1, P4HTM, PCNX4, PDZRN3, PRR36, RAB10, RMI1, RO60, RPTOR, SDHC, SELPLG, SF3B1, SIRT5, SLC35F6, SLC6A8, SMIM12, SNCA, SNX6, TANGO6, TIA1, VPS33A, ZCCHC8, ZNF331, ZNF335, ZSCAN25
